Source: Rummagene, which extracts columns of genes from supplementary tables. Genes are given as human symbols even where the study used another organism, and not in the table's order.

Genes (77): NQO1, IL33, AURKA, NGB, OTUB1, ZFP69B, SLC3A2, CBS, HSF1, SRXN1, VEGFA, G6PD, STMN1, YWHAE, ACSL3, PIK3CA, SQSTM1, ATG3, ATG16L1, VDAC2, SRC, PRKAA2, ZEB1, MYB, NOX1, HELLS, TFRC, PRDX1, SLC2A1, CA9, GDF15, CHMP5, GPT2, UBC, RRM2, AIFM2, TRIB3, GABARAPL1, ACO1, SLC38A1, VLDLR, PGD, FTH1, MUC1, HRAS, SLC1A5, FLT3, ATG13, CAPG, ACVR1B, ATG7, LONP1, SCP2, SP1, MAPK3, ATM, YY1AP1, ABCC1, CDKN2A, CS, ATF4, NRAS, MAPK1, MAFG, TGFBR1, PSAT1, PCK2, CDO1, ATG5, ASNS, KRAS, KEAP1, EIF2S1, HIF1A, FANCD2, OXSR1, SLC1A4
Column: jhc-12-629.nxml-Table_1-Number

Genes (9): HR, PCK2, SLC38A1, PGD, YY1AP1, ASNS, ACSL3, CHMP5, MYB
Column: jhc-12-629.nxml-Table_2-Parameter; jhc-12-629.nxml-Table_3-Gene

Genes (9): YY1AP1, PGD, PCK2, ASNS, ACSL3, SLC38A1, MYB, TBXT, CHMP5
Column: jhc-12-629.nxml-Table_3-Parameter

Paper: PMC11932120
